Paper: PMC11224021
Source: Rummagene, which extracts columns of genes from supplementary tables. Genes are given as human symbols even where the study used another organism, and not in the table's order.

Column: 41590_2024_1867_MOESM7_ESM.xlsx-Supplementary_Data_4_Fig2_left-Unnamed_9
Genes (82): BRCA1 PPARGC1A RELA MTA1 STAT1 IKBKB ATF2 FOXO1 RXRA STAT3 E2F4 PIAS1 FOXA1 NCOR1 HNF4A STAT2 VDR NFIC CEBPA IRF7 POU2F1 PGR KLF6 USF1 PRDM1 ETS1 ZNF148 HIVEP2 ATF3 NFKB1 RFX1 KLF2 REL SIRT1 SP1 SREBF1 PPARA FOSL2 NFKBIA HDAC9 GATA2 REST HDAC1 FOXA2 CREB5 STAT4 CIITA NR1I2 CREBBP TP53 IRF2 HNF1A IRF1 JUN FOS STAT6 MYC KLF8 E2F1 GATA6 APC ESR1 CEBPD CREB1 EZH2 NR3C1 YY1 SPI1 FOXM1 XBP1 JUND NFE2L2 CDX1 EGR1 IRF3 NR2F1 DNMT1 SP3 MYCN RB1 PPARG SREBF2

Column: 41590_2024_1867_MOESM7_ESM.xlsx-Supplementary_Data_4_Fig2_right-Unnamed_9
Genes (100): CEBPB NR2F1 RB1 IRF2 PTTG1 XBP1 EP300 E2F3 CEBPA USF2 FOS VDR HDAC3 ETS1 NR1I2 EGR1 GATA3 STAT3 RARA YY1 STAT6 PPARG ZNF148 SP1 NFKBIA ATF6 STAT4 YBX1 IRF7 CTNNB1 JUND MYC TBP MTA1 KLF5 NFIL3 KLF8 HDAC1 KLF4 SREBF2 HNF4A SPI1 NR3C1 AHR CIITA USF1 KLF6 CREBBP SMAD4 NFE2L2 NR5A2 HNF1A IRF1 E2F1 FOXA2 NFIC JUN REL RXRA PAX5 FOXO1 FOSL2 ERG SMAD3 GATA6 ARNT ATF3 SNAI2 FOXA1 NR0B2 PIAS1 SRF CREB1 CLOCK TP53 NFKB1 BRCA1 PPARGC1A CREB5 ESR1 TFAP2A REST SREBF1 PPARA E2F4 IKBKB HIF1A PGR POU2F1 APC LEF1 RELA MITF STAT1 NRF1 ATF2 STAT2 IRF3 FOXM1 SPDEF

Column: 41590_2024_1867_MOESM8_ESM.xlsx-SI_Fig_1A-Var1; 41590_2024_1867_MOESM10_ESM.xlsx-Fig_1D-ID; 41590_2024_1867_MOESM10_ESM.xlsx-Fig_1D-external_gene_name
Genes (54): IRS2 TAP1 TNFSF13B SRM PSMB9 THSD4 MS4A10 CTSE C4B TRPM6 LAP3 ETV7 IRF1 HMGCS2 PIM2 PCK1 STAT1 NELL2 ME1 ITM2C SAMD9L TGM2 NLRC5 PLAAT4 SLC17A4 GBP1 PARP9 IFITM1 NBEA CD52 TMEM229A APOA1 CYP3A4 IFI27 TAP2 VNN1 ENPP1 DERL3 GULP1 EPSTI1 CCL5 C4A GZMA UGT2B7 EPHX1 GBP4 NOS2 TM4SF4 WARS1 POU2AF1 BIRC3 APOB CASTOR2 UBE2L6

Column: 41590_2024_1867_MOESM8_ESM.xlsx-SI_Fig_1B-Var1
Genes (115): RHOBTB2 GAL3ST1 APOA4 MRPS23 IFITM2 PRDX4 TARS2 TMPRSS15 CCNB1 NR0B2 G6PC1 CHGA ADH4 IFI44 FRMD3 GCLM AKR1B10 CRIP1 SLC19A1 APOC3 CD3D CYP1A1 SNORC AMY2B ASB3 TNFRSF17 OTOP3 IFITM3 H2AC14 SLC38A5 STOM NPC1L1 CD79A APOL1 LAMA3 MAFK REC8 PRR15 GPRC5A SLC26A3 ABHD4 SRXN1 CDHR2 CMPK2 GYPC GSDME UBE2S OAS3 HSPB1 RRM2 DLGAP5 CDHR5 E2F3 BMP1 MAB21L4 AQP10 ALPI DGAT2 LAMB3 DPEP1 ANXA13 C2 MZB1 AGR2 FMO5 LCP2 SLC10A2 BMP8B NUBPL BCAR3 EHF HPGD IFI44L MS4A8 ASAH2 ITGB5 XPNPEP2 GRAMD1B PTTG1 MS4A18 LDHB SPC24 LRG1 ACP5 OTUD6B BTN3A2 SULT2B1 ABCC2 CAPN13 CMSS1 GALNT6 SLC6A20 FKBP1B PTPRCAP SLC5A9 CD8A RSAD2 SLC46A1 PTPN7 ABCG1 TRAF5 GPAT3 GTF2H2 TM4SF20 MEP1B SIGLEC15 SERPINE2 IGLL5 TBC1D10C CYP4F2 CEACAM6 NHEJ1 CLN8 AASS CYP2C9

Column: 41590_2024_1867_MOESM8_ESM.xlsx-SI_Fig_2-1
Genes (7): CREB5 STAT1 RELA PPARG IRF1 SREBF1 HNF4A

Column: 41590_2024_1867_MOESM8_ESM.xlsx-SI_Fig_3c-ensembl_gene_id; 41590_2024_1867_MOESM8_ESM.xlsx-SI_Fig_3c-Genes
Genes (20): ALDOB ALPI GZMA SLC7A1 CDCA7 SLC12A2 SLC17A4 NOS2 RBP2 HLA-E CDK8 SLC39A5 KLRK1 MICA OLFM4 ABCC2 APOA4 APOC3 KLRD1 SLC46A1

Column: 41590_2024_1867_MOESM8_ESM.xlsx-SI_Fig_5e-Unnamed_0
Genes (11): CYP1A1 AKR1B10 MT1G MT2A CYP3A4 PLA2G2A TFF1 SI MT1E TNS4 MT1H

Column: 41590_2024_1867_MOESM11_ESM.xlsx-Fig_2A-Unnamed_0
Genes (92): ISG15 SLC17A4 BIRC3 CCL5 SAMD9L IL18 SLAMF7 CD7 GBP1 HHIP THSD4 CHLSN TRPM6 UGT2B7 PRLR PARP9 PPARG PIM2 KIF12 DERL3 EPHX1 ETV7 JAK2 HSPBP1 PSMB8 GBP2 TNFSF13B IRS2 DUSP6 RAC2 TRIM69 SLC25A23 FBXO2 TAP1 NLRC5 MS4A10 CIITA PLAAT4 TYMP UBE2L6 GULP1 CFB CTSE AAMDC IL32 C4A PSMB9 POU2AF1 IFITM1 APOB PDZK1 WARS1 NELL2 HRH2 TGM2 HMGCS2 CDC25B PCK1 STAT1 CASTOR2 ME1 TM4SF4 ATG14 IRF1 LRRC19 NBEA TAP2 VNN1 HLA-F GZMA EPSTI1 CD96 NOS2 SC5D HELZ2 ITM2C GBP4 NEU4 RDH14 LAP3 CD52 IFI27 C4B SRM TMEM229A CYP3A4 SMLR1 ACADM ENPP1 SEMA5A APOA1 ALDOB

Column: 41590_2024_1867_MOESM12_ESM.xlsx-Fig_3A-ID; 41590_2024_1867_MOESM12_ESM.xlsx-Fig_3A-external_gene_name
Genes (42): TNFSF13B LAP3 GBP4 ME1 CIITA CCL5 TAP2 SAMD9L JAK2 ETV7 PLAAT4 BIRC3 HLA-F SEMA5A NOS2 PARP9 IFITM1 IRF1 CFB TRIM69 STAT1 C4B HMGCS2 WARS1 PSMB9 PSMB8 NELL2 GBP1 TGM2 EPSTI1 TYMP IFI27 UBE2L6 CD7 HELZ2 ISG15 NLRC5 IL32 TAP1 RDH14 GBP2 CDC25B

Column: 41590_2024_1867_MOESM13_ESM.xlsx-Fig_4F-Unnamed_0
Genes (83): MBNL1 FYN MZB1 MT-CO1 ZFP36L1 SPOCK2 ITGAE TXNIP PLSCR1 ITM2B MANEA MCTP2 ACTB MYOF BCL11B INPP4B TYROBP PRKCH HOPX PRKCB ACTG1 GBP1 PABPC1 S100A4 GFOD1 PLCG2 VCAN TNFRSF17 TC2N IKZF2 HLA-A HERPUD1 SYNE2 SSR4 CCL5 XBP1 GZMA AHNAK DGKA LYZ TPT1 RORA ITGA1 S100A6 CD4 JCHAIN MT-ND4 MT-CO3 MT-ATP6 LCP2 DNAJB9 CD48 PTPN22 DZIP3 IL7R CD44 CD8A DERL3 SH3BGRL3 ZEB2 ARHGDIB MACF1 MAF CD2 CELF2 SEC11C GBP2 FCER1G PDK1 MGAT4A ATP8A1 EML4 HLA-DPB1 KLRD1 ACTR2 RPL9 PTPN12 COTL1 HSP90B1 NKG7 NCAM1 PRDX4 UBE2J1

Column: 41590_2024_1867_MOESM14_ESM.xlsx-Fig_5E-Var1; 41590_2024_1867_MOESM14_ESM.xlsx-Fig_5E-external_gene_name
Genes (12): AGR2 MKI67 APOA1 GBP1 TM4SF4 CIITA APOB NOS2 CENPF STAT1 PPARG TGM2
